Gene lists read by software from the paper's tables and supplementary files (Rummagene). Names were converted to human gene symbols, whatever the organism studied; row order is not kept.

Genes (434): B3GALNT1, SELPLG, NXT2, PPP2R3A, TAF13, NCOR2, MMP16, B3GLCT, SPRED1, GCLM, FLNA, RUNX1, NCOA1, RARA, SORT1, SEMA3C, AKR1B1, IGF2, ELN, NAT1, RRM1, KDM6A, YKT6, LIG4, SRSF1, PARP4, L1CAM, ITGAV, KCNJ15, RB1, MCM5, RBL1, HUWE1, PLAAT3, TAF9B, NSDHL, USP1, USP8, ALDOA, HPSE, TLN2, NRG1, CLDN1, EGR2, NRP1, PGK1, NCEH1, CUL4B, PGM1, MYLK, CCN2, SNAI2, CASK, TLR3, TIAM1, NNT, SIPA1L3, NEO1, BRIP1, PAK6, ARHGEF12, GFPT2, NME7, TNFRSF9, EP300, WWP1, PHLPP2, CPT1A, PPP2R2B, MSMO1, PDK1, BCAR1, ATP2B1, NEDD4, NRAS, IFNAR1, BPNT2, TGFBR2, MYH15, SDC4, IQGAP1, EIF4G2, SC5D, ZYX, BMPR1B, IRAK1, MAN1A2, MSH6, ASAP1, PCBP1, SIPA1L2, SLC9A6, ABCC9, HOXA10, NEDD4L, TJP1, CARD6, CARD11, PRPF31, PIK3C2A, GYPC, RAB3B, HBEGF, CUL2, MTHFR, ATP1B1, LPIN2, INPP4B, PLCG2, CTTN, SUV39H1, MAG, PLEKHO2, AMPH, NPFFR2, DNAJB12, DIAPH3, CACNG8, ABCG2, NKX3-1, STX2, UCHL1, SLC52A3, WNT9A, GNAO1, PARD6B, EPB41L1, SMAD7, SLC39A4, ERCC5, IRAK3, PPP3R1, SGPP2, SMC3, RAB11FIP2, MAPK7, VEGFC, SLC1A1, PDGFB, CXCL12, SEMA3D, SOCS5, TNNC2, RAP1A, BHLHE41, GYS1, KITLG, RASAL2, CHST2, INHBB, RUNX2, RRM2, INPP1, RBMX, CTNNB1, FBXL3, TBL1X, PDGFA, CCR7, KIF5C, RPA4, PTGER4, TFPI, NT5C2, SYNJ1, HSPH1, TGM2, STAM2, RAPGEF2, EPHA2, EPHB2, STAM, DNAJA1, MUC7, PIWIL2, CAMK4, CHST11, IL6ST, NTRK2, CASP7, EGR3, TFRC, PINK1, SORBS1, PSMC4, FAAH, RIPK1, STK4, FZD1, TPM3, EDAR, PLCD3, BDNF, SOAT1, RHOG, CHSY1, TRPA1, ITPR2, MCM6, MAML2, RGL1, GFPT1, CDH2, GGCX, KIF23, HNRNPUL1, TSC2, COL1A1, AVPR1A, GATA3, UFD1, CACNG7, RAPGEF1, PFKFB3, HERC3, GALNT4, UGDH, RRBP1, MAOB, UBA6, TMPRSS2, HS3ST1, EFNB2, PDGFC, IL2RG, FHL2, EGLN1, OLR1, CDA, MITF, KMT2E, MECOM, EIF3F, UTP14A, SIN3A, HOXA11, RPS6KA2, ARHGEF11, CD22, SEC61G, BCL10, IKBKE, GALNT1, FMR1, PDGFRB, IGF1R, SF3B4, NEGR1, SEC31A, FOSL1, NPLOC4, BAMBI, FZD7, SRSF6, EPS15, LIG1, DNAJC3, SH2B3, SRGAP1, BMP2K, ARHGDIB, STT3A, ATG12, NCF2, PRKAG2, CDC6, CLTC, KIF5B, RARB, VANGL1, EHD4, TP53BP2, SMC1A, ITGB7, GNE, ATP6V1H, PSTPIP1, IL1R2, JAM3, UTP14C, XYLT1, MPDZ, BNIP3, NCOA2, DDX3X, FRS2, OXTR, IL23A, KAT2B, P2RY2, TCF7L2, MET, DUOX2, SYNJ2, FADS2, FUS, MARCKS, PGM3, MAD1L1, IL7R, HMGCS1, BACE1, MLKL, SLC16A2, KRT18, SDC2, G6PD, KSR1, CHPF2, PSMD1, PIP5K1A, SETD1B, PTGER3, NTF3, TAPBP, DCLRE1C, GALNT7, MYH9, TRRAP, BMI1, FLNB, EEF1A2, HSD11B1, STING1, KPNB1, ETS1, PPARG, EHD1, DUSP9, SAR1A, MED13L, KIDINS220, DAGLA, TAB2, ANK1, ADRA1D, MAP3K2, PRLR, EPHB6, GNAL, UNC13A, RO60, GBE1, PSMD11, PLPP3, TXNRD1, TRIP12, LAPTM5, LPCAT2, PRPF3, ELOVL5, ACTN4, TAB3, THRB, UBQLN2, TRPM7, BCL3, SF3B1, TRAK2, HCFC1, TLR4, MSH2, JAK1, ABL2, SRSF2, YWHAB, PARVA, NSF, SGPL1, BMF, MAVS, MAOA, S1PR1, PTPRB, STS, FGFR1, DIS3, F5, IL17RA, CDC27, SEMA5A, ADAM10, JMJD1C, BRCA1, EPB41L3, RELA, CANT1, GBA1, PIGM, CCND1, CLDN9, LPCAT3, CD38, PIK3AP1, FZD8, ACSL5, XIAP, AACS, TBK1, CADM1, FN1, PSMD2, ARHGAP35, MAP4K4, CA13, NOG, LAMA1, TIMP3, AQR, PTPRR, AR, APEX2, ATP7A, CRY1, SMAP2, VCP, GNL3L, EPHA3, HNRNPU, ETV6, ATP2A2, ALG11, TNFRSF19, SRGAP2, NUP98, AP1G1, COL1A2, GALNT6, PI4KA, ERBIN, CTH, ACTB, ROCK2, PIGB
Column: 41598_2017_19010_MOESM10_ESM.xlsx-LN1_x_LN2-Unnamed_21
Caption: assigning the molecular or biochemical pathways related to them (Table 1 and Supplementary Table **6**)  Supplementary table 6A

Genes (9): MYCN, CD3E, MSX2, FABP4, TAAR1, BCL2A1, RPE65, NPY5R, OR9A4
Column: 41598_2017_19010_MOESM10_ESM.xlsx-LN2_x_LN3-Unnamed_3
Caption: assigning the molecular or biochemical pathways related to them (Table 1 and Supplementary Table **6**)  Supplementary table 6A

Genes (98): NTN4, DAAM2, SRPRB, CCNB2, OXSM, FUT4, B4GALT5, SHISA5, VASP, COASY, PIN1, TFG, DPAGT1, NFKB1, HARS2, ATF4, PTPRM, FGF11, PIK3C2B, H2BC21, ST3GAL3, ATP6V0B, DNASE2, BRK1, RPP25L, GNB2, SF3B5, GMPPA, STAT6, SLC33A1, DNM2, NDUFB9, ALOX15B, GSTK1, FURIN, CHMP6, UBE2Q2, SAT2, TSC2, PPP2R5B, CFB, EHMT2, DCTN6, ELOC, ELOVL1, MLLT1, BDH1, HLA-B, HDDC3, RGL2, COX4I1, WNT3, RPL13A, DAPK3, STX6, PAFAH1B3, COLGALT1, DCP1B, PPARD, MAPK3, SIL1, SERPINB6, SH2B3, SND1, XBP1, PIGG, ABCC1, STING1, SLC11A2, EDC4, PEX6, ARAP1, TAF5, ADPGK, NDUFV1, XYLT2, NFS1, MRPL23, CCDC12, GRB2, MRPS15, SYMPK, SRPRA, CHMP5, RAD51, GGPS1, CDC34, SEMA4F, PBX3, PYGB, FLOT1, DVL2, YWHAH, PDE6D, TNFRSF10B, KLC4, DNAJC6, TXNDC12
Column: 41598_2017_19010_MOESM10_ESM.xlsx-LN2_x_LN3-Unnamed_5
Caption: assigning the molecular or biochemical pathways related to them (Table 1 and Supplementary Table **6**)  Supplementary table 6A

Genes (339): EIF4B, UTP15, GEMIN4, PWP2, SRRM1, MPHOSPH10, EPHA2, RRBP1, MBOAT1, PLPP3, FRS2, PIGA, TJP1, DPYD, NOB1, TJP2, KIF5B, MTOR, SPRED1, PPP3CA, BCAR1, CNOT2, GNAL, MAP4K4, SBDS, EPHB6, HSPA4, BAK1, BMI1, CAD, HTT, AP3B1, APPL1, RAP1A, CASP7, DIAPH3, NSDHL, CASK, PSD4, ANK1, NEO1, OR2W3, MAG, IQGAP1, TSC2, ACSL5, JMJD1C, ERCC5, HEATR1, PRKAR2A, UBE2G1, PSMD12, SF3A1, AACS, PARP4, NUP155, SAR1B, SUCLA2, B3GNT5, DNAJA2, AQR, NCOA2, TLR6, DHX36, AP4E1, RIOK1, TIAM1, ALPI, PPP2R2B, STING1, IKBKE, WWC1, UBE3A, SPP1, MARS2, DIO1, ELN, SLK, BMPR1B, RANBP2, TUBA4A, RDH10, PYGB, PPP1CB, NOL6, UBE2J1, SRGAP2, MAGI1, REXO1, GAR1, POLR2B, POLR2A, GNAI3, LRP6, YES1, TAF3, SOCS5, NEGR1, GLS, CD22, HCFC1, BAG4, SLC12A2, SF3A3, GEMIN5, NCOR1, ZMAT3, TAF13, ACAT2, HSP90AB1, PSME3, RAB11FIP1, DIAPH1, EPS15, STS, FHL2, CDK14, VDAC2, UNC13A, MAML2, STAM2, AP1G1, CTNNB1, GYPC, BAIAP2, MARCO, UBA6, FUS, SH2B3, NFATC3, HK2, SMG7, UTP14C, EP300, THOC1, PLCD3, ERC1, PHKB, BCL10, NT5C3A, SMNDC1, KCNJ15, PTPN1, VPS37B, GALNT4, WDR36, ACTN4, DHX38, THRB, CLP1, RO60, FLNB, FMR1, LCLAT1, TLR3, POLR1A, PEX13, CCDC6, HIBCH, MTREX, GOLPH3, PTGIS, GFPT1, ATP6V1A, POLR2C, EIF4G2, FOXO3, NDUFS1, AVPR1A, POP1, NUP205, DLAT, STK4, RAPGEF6, AP3D1, SRGAP1, INPP5B, DAGLA, PALB2, IRAK1, PABPC3, BMP2, CD38, CDC25A, FARS2, DNM1L, H3-5, SP1, SYNJ1, RARS1, MECOM, DDB1, FER, AFG2A, STAT3, UBC, RPS6KA2, RPS11, SND1, BMS1, CHERP, SLC31A1, LPCAT3, EXOSC6, ATP7A, AMD1, SLC51A, ATG12, WWP1, DDX6, CCR7, ANAPC1, TAF8, ACLY, STRAP, AK4, FBXW7, SLC38A1, VEGFA, UBE4B, EPB41L1, WARS2, CHD4, HSD17B12, CD2AP, TMPRSS2, PRKAG2, SLC30A1, EIF5B, FADS2, UBE4A, DNAJA1, INPP4B, ADCY9, NPFFR2, NCEH1, UBQLN2, CHEK1, HSP90AA1, TDG, ITGB8, EEA1, AR, NUP214, DUSP10, NTRK2, SC5D, PIGM, FN1, HUWE1, CMBL, TRPM7, ABCA12, PGM3, MLXIP, EPB41L3, INPP5A, NFKB1, THOC3, ME1, PSTPIP1, CLTB, PAK6, SLIT2, CNOT7, GNE, SORT1, IPPK, ALG11, SGMS2, NF2, KMT2E, MALT1, GALNT7, NUDT19, NKX3-1, SGMS1, CDC40, GATA3, PIK3C2B, NME7, RAB3B, SRSF7, MPDZ, AGL, ELOVL5, EHD1, LIG4, TRPV3, ABCG2, TIGAR, RAB11FIP2, ATP2A2, SGPL1, DHX15, USP7, CAB39, CDC14A, PIWIL2, UPF2, PIK3AP1, INPP1, SLC2A1, CNOT1, PGAM5, NUDT9, GALNT6, DSE, ARAP3, EGR2, PPP2R1B, DAG1, PAICS, USP8, BPNT1, MTHFR, CANT1, CACNG8, NRG2, NRAS, DIS3, UTP14A, EIF3A, RIPK1, MAP2K3, ACOX1, XIAP, ABL2, UBOX5, TARS1, IGF1R, DLD, SOCS6, HSPH1, SESN1, DNM2, ETV6, HS6ST1, ADAM10
Column: 41598_2017_19010_MOESM10_ESM.xlsx-LN2_x_LN3-Unnamed_7
Caption: assigning the molecular or biochemical pathways related to them (Table 1 and Supplementary Table **6**)  Supplementary table 6A

Genes (68): SNCAIP, PABPC1L, H2AC25, HSPG2, APOB, HS6ST3, HSD17B8, SIGLEC1, PDE4B, HLA-B, FABP6, PARVB, DMD, OSCAR, CTSB, IL4I1, PPP1R1B, CACNA1I, RGS3, GABBR1, BCL2A1, NR1H4, PIGZ, GP5, ACTN2, H2BC17, FGF13, SMO, BEX3, CYP11A1, ACAP1, ALDH4A1, FRAT1, CAMK2A, SKAP1, SULT1A1, RGS9, EPOR, H2AC6, H2AC17, GAA, EGF, FGF18, CXCL9, HNF4G, EIF4A2, ACP5, ITGAX, KCNJ12, HLA-DRB1, ACSS3, OR56B4, CERS3, ICAM2, AP3B2, DLG4, SOX2, GAR1, SERPINE1, COLEC11, DNAL4, THBS4, ASIC1, ANGPT4, SOCS1, ABHD14A-ACY1, RAB3A, CRYAB
Column: 41598_2017_19010_MOESM10_ESM.xlsx-LN2_x_LN3-Unnamed_9
Caption: assigning the molecular or biochemical pathways related to them (Table 1 and Supplementary Table **6**)  Supplementary table 6A

Genes (547): MGST2, SPINT1, HSPA1A, HSPA4L, PPOX, ITGB6, ITGA10, CDC26, GAST, THBS1, SOCS7, WNT4, UGT1A6, SEMA7A, HMOX2, OR52E2, FYB1, CYP26B1, CLDN16, SLC4A5, ICAM1, DNAH3, PVR, CREB5, SEC23B, CTNNBIP1, SESN2, CD9, RAG1, POLR1B, RASA2, EDN1, NCAM2, ACER2, PER3, BIVM, LPAR6, TNF, CAPN1, SOD2, FSCN1, TOB1, SGK1, CD14, MAPKAPK3, CYFIP2, SSH1, MMP9, OAS1, RAET1E, ERN1, FBXO2, TNFRSF21, SLC46A1, SCD, HEMK1, POLG2, PPP1R3D, TCF7L1, AQP1, AGAP2, POLR1H, SERPINF2, CHRNB1, GCNT3, SGK3, AP3S2, NAPRT, DGKH, CDKN1A, PIP4K2C, PLA2G4E, F12, KLHL13, CERS4, TRPV4, PLAT, BMP6, SEMA3F, SLC45A3, ALDH1A3, MVD, CDH3, PLD2, STAT4, ACSL3, IL11, FUT2, EHD3, FUT1, PSMB9, CD247, ERCC6, LIMK2, CD46, SLC5A5, PPAT, CISH, PARD6G, ESR1, CACNB1, MED8, VWF, SPRY1, PIP5KL1, CYP4X1, MFNG, DUSP8, TP73, POLD4, CNGA1, DLG1, GNA15, ADCY6, PHGDH, P2RX7, YARS1, CD274, NKD2, MKNK2, UBA7, ATP6V0D2, B4GALT3, CYB5R2, NRCAM, ADIPOR1, PCCA, NDUFA7, ITGB2, PDCD1LG2, ZNF274, PTGS1, CHEK2, SOCS3, ADRB2, FGF5, PAK1, EPB41, FGFR2, PIWIL4, SRPK1, FOXA2, HLA-DQB1, SERPINB9, ETV4, SLC27A2, NGFR, STK3, CRB1, PLXNA1, TAF12, PAK3, LTB, GRK5, OCRL, KYAT3, EFNB1, NEIL1, IL1RAP, GPD2, TNFSF10, STEAP2, ITGB4, CYP1A1, GRK2, FOXA3, CCND2, CX3CL1, MT1E, COX6B2, GRIK2, P2RY6, PIGV, BIRC3, LDLRAP1, NPR1, NR3C2, LYN, VAV1, TAOK3, IFIH1, WNT7A, LAMA3, ST6GALNAC1, POLR3D, HLA-DOB, PLAUR, EGR1, RASSF5, DTX2, ITGA1, PYCARD, PTGS2, LAMB3, NFASC, TREM2, VANGL2, RASSF6, BHLHE40, CORO1A, IFNGR2, ST3GAL5, FDPS, TRIM21, RIGI, PRDX5, RNF125, PPP2R5A, MAPK10, PTK2, DYNLL2, CALML5, CEPT1, DOCK4, LAMC2, GPR37, MAPK13, SLC12A7, CNTN1, MGAT4A, DUOXA2, SERPINB1, SMURF2, CKMT1A, CARS1, AIM2, MICB, SLC6A11, APP, ARHGEF2, RHOD, F3, SERPINB3, STEAP1, LAMB1, GGT6, F2RL1, MCEE, SPRED3, DYNC1I1, ACACA, CXCL16, CFH, ELOVL7, BCL2L1, PRPF40B, COL4A1, ETV7, EPHA1, ABLIM2, TP53INP1, PTPRF, SPRY2, IRF5, SH2D2A, CHST1, STAT2, NPC1, VAMP8, CD82, DAPP1, MEFV, EDEM3, SNCA, SERPINB2, AANAT, NFKB2, PLK3, HTRA2, WNT10A, NR4A1, FLT3LG, LMO2, THBD, JUP, NOTCH1, B3GNT3, ACVR1B, NEU3, ATP6V1F, KCNN4, PNPLA3, CNGA4, RAP1GAP, JAK3, OR51B5, ACE2, GALNTL6, GLRA2, SERPINB4, NCF4, CACNA2D2, LPCAT4, ITGA3, EDA2R, QPRT, PRKG2, MBOAT2, SDC1, DGKA, PTPN6, EPHB3, SEMA4A, PSMB8, SP100, TJP3, ULBP2, FGFR3, CHMP4C, COL9A3, IL20RA, RPL27A, PTGIR, GIPR, NLRP3, NCF1, TNXB, CTSH, TNFSF15, TICAM1, RAPGEF5, TMLHE, ELK4, OAS3, LIPG, JAG1, CAMK2B, GALNT14, TP63, GRK3, YOD1, PERP, RETSAT, CYP27B1, SH3KBP1, ITGA6, DGKQ, HLA-C, RAPGEF3, PLPP2, INPP5J, EIF4A2, SOCS2, PRKD2, PTAFR, PDSS2, AMT, ARHGEF4, SULT1A2, CBLC, ADORA2B, ELOVL4, PMAIP1, HTR1D, ALG10B, ETV5, PSAT1, RASGRF1, CLDN4, PIK3CB, GOT1, SLC3A2, ABCA2, ATF3, ETHE1, AGRN, CASP9, PDE1C, NOTCH3, DBT, ABCA10, SLC19A2, ABCA7, LTC4S, CXCL8, SREBF1, ST6GAL1, RASGRP2, DSG2, DHRS3, SERPINB13, ACVR2B, DUSP6, MTHFD2, E2F5, ARFGAP3, ADCY7, RAC2, CRB3, SEMA6B, FLOT2, TF, ZFP36, TNFSF14, AKR1A1, FOXO4, CAMK2D, NHERF2, ABCA6, PGM2, PEX1, NECTIN1, KCNJ2, LCK, NECTIN4, VIPR1, ENTPD2, INPP4A, ITPKB, SLC1A5, MT1H, PDCD4, IL20RB, ITCH, ITGA7, MPHOSPH6, MAP2K3, KDR, MSR1, CASP1, SEMA3A, MICA, EPHB4, HAP1, GAB2, F11R, B3GALT4, NTNG1, MOGS, JAK2, LTA4H, CFLAR, RPS6KA1, ACER3, SRGAP3, MYL2, MMAB, CSGALNACT1, AOX1, SSH3, LIPE, DTX3L, TAP1, ITPKC, ACOX2, DGAT1, GSTO2, CGAS, FST, LPAR2, PDGFD, CIITA, BHLHA15, PLXNB1, ENTPD4, ME2, KLC3, PANK3, F2R, ST6GALNAC5, LYPLA2, CD86, S1PR5, TLR2, PNPO, ALDH3A1, TGFA, AASS, FZD5, ALDH3B2, PTPRZ1, NTF4, NAGS, AP1M2, HSD11B2, NT5E, COX10, DUSP7, FUT3, RAB3D, EPHX2, HMGA2, PYCR1, LAMA5, DUSP16, FAS, A4GALT, GALNT3, ARAP2, RAB27B, POLB, GALNT12, CA2, PRNP, CYP2J2, BCAT2, GATM, PAPOLG, FLI1, ITGA9, GDA, APOL1, EPN2, SFN, PDE4C, SULT2B1, ACVR1C, C2orf15, LNPEP, FBXO6, COL17A1, CHRM3, COL13A1, PRKCQ, AFDN, PCLO, MYC, ACSS2, HAGH, HES1, PRKCD, IFNLR1, MCL1, PLCL1, COL4A4, CDH5, IL4R, ID1, TLR1, NFKBIE, KCNQ5, ST14, IL18, CLCA2, AHCYL2, GLUD2, RMI2, BTC, IL15RA, XDH, AMOT, INHBE, AGPAT2, PTK2B, KCNQ4, ITGA2, NTNG2
Column: 41598_2017_19010_MOESM10_ESM.xlsx-LN2_x_LN3-Unnamed_11
Caption: assigning the molecular or biochemical pathways related to them (Table 1 and Supplementary Table **6**)  Supplementary table 6A

Genes (1126): UBA2, ORC6, RAB31, DEGS1, RPS10, TEAD2, FPR2, COLGALT2, USE1, IRS1, TRAM1, TSC1, M6PR, DAPK2, GUCY1A2, PRCP, TYMS, RNASEH2C, UROS, PTPRJ, MRPL16, SRD5A1, CALR, TLN1, TRMU, BAG2, COX5A, CYB5R3, COL6A1, PLOD1, MRPS11, PPP1R3C, PUF60, TXNL4A, UQCRQ, RANGAP1, SMAD9, COL18A1, CA8, SYF2, ATP6V0E2, MYBL1, ALAD, IGF2R, NDUFA10, NDUFB2, JUN, MARCHF6, NXT1, COL9A2, PIGT, DHODH, PSMB7, MYLK4, RPL32, WFS1, PFKFB1, P4HA3, TPH1, HCFC2, RARS2, TGFB1, EIF3C, PXMP4, KLF2, COXFA4, NVL, B4GALT7, GLA, RASA3, PSMD13, RIN1, RPA2, CACNA2D1, NTPCR, LPAR4, STEAP3, WT1, COL5A2, APRT, NADSYN1, BAX, CPT1C, UQCR11, PAPSS2, RECK, MPI, TOP3B, PLK1, SMAD6, HDAC2, PRKCSH, PAK2, ATP5F1B, MIF, POLA2, ACADSB, MYL6, LSP1, MAN2B2, CLN5, SCN1B, MAF, RAP1B, ICMT, SEMA4D, MID1, MED24, POU2F3, PDXK, TPP1, NUMBL, CETN2, SNRPE, CHKA, NDUFV2, MGAT5B, CSNK1D, THBS3, NT5M, DNAJB11, RYR1, ALG12, HSD17B6, DNM1, RAD23B, GATB, NOD2, PDXP, CHMP3, RAET1G, CYP2E1, GPAT2, P4HA1, NDUFA12, SMOX, RBKS, CFL1, SUMO3, GANAB, ACAT1, NDUFB6, DTYMK, RPL4, COQ7, PSMB4, MLLT3, TECR, HAAO, GTF2F2, TNFRSF8, CYBA, EPHX1, NLN, F8, SGSH, IQSEC1, RAD21, DAZAP1, CAMK2G, NUDT16L1, CHST14, RANBP3, HLA-A, LFNG, EPHB1, PKMYT1, RPL22, UBE2J2, PIAS1, INSR, SRP14, RBM22, GPR156, PHYH, POLR2G, GTF2IRD1, TRPM8, POLR2J, PLPP1, FH, DGKD, YWHAE, FAXDC2, SARS2, MTCP1, MAPK12, NME3, VCL, RBPJ, PAK4, MRPL17, CHST12, REV1, PRIM1, ZMAT2, TDO2, RHOA, POFUT2, MBD4, SLC11A1, LAMP1, CYP7B1, TFDP1, SMAD2, GABRE, FZR1, AP4M1, CYCS, RPL15, SSR2, TACC3, CLDN23, SPTLC3, CDC37, PEX19, S1PR3, PFKL, C1GALT1C1, ALAS1, SEC61B, HS3ST3A1, MRPL14, RCAN2, NDUFA11, PEX3, RRAGA, PIGQ, TAF11, LRRK2, ITGB1, PXMP2, RHEB, SEC11A, URM1, MRC2, ARPC3, PIK3CD, VEGFB, LEF1, SNF8, THEM4, RNF7, STX18, CUL4A, ABCB6, NRF1, ATG3, AMACR, CMPK1, DCPS, CCNG2, GTF2H3, SCARB1, MMP2, RFC3, XPA, PSMA4, AAAS, CSF1, KCNMA1, EIF4A3, CDIPT, PGAM2, NUP107, PKN3, FGF2, FOSL2, SH3GL3, ANAPC11, DCK, DERA, ARPC1A, MGRN1, PSTK, RPP40, XRCC6, HSPA5, SH3BP2, GSTM3, HPRT1, POP4, SUFU, GLO1, PLD3, RAPGEF4, PDE4A, ST6GALNAC6, ILK, CTSZ, PRKG1, CSF1R, TXNDC5, TUBB2A, GALNS, RIMKLA, CD58, PAN3, GXYLT2, PEX14, MLST8, SAE1, RNF185, ATP5F1E, LIFR, POLR2L, PLCG1, SGCB, DYNLL1, LPAR1, CUL1, BUB3, ATP6AP1, RASSF1, TPM2, GNPTG, CCNE1, FZD2, SF3A2, NADK, PIGX, TNFRSF1B, ANAPC13, SRSF10, ST3GAL4, LMO7, AADAT, GPAT4, ENO2, NUP62, AKT1S1, ARHGEF26, GABARAPL1, UGCG, ANGPT1, KRIT1, MAP2K6, TXNRD2, DNA2, LMAN2, RNASEH2A, FANCC, AK2, RPL8, PATL1, PSMD14, PGAM1, ACVR1, C1R, THBS2, ITGA2B, PI4K2B, BTG3, ERCC2, CACNA1C, RBM17, GTF2H1, NDUFS8, POLD1, UBE2QL1, EPHA4, CHMP2A, ALG14, GCNT2, BIRC5, AK1, CD81, SRSF9, RPP25, POFUT1, CFI, HDAC3, AGA, NAGLU, AP2A2, MYL6B, NFYC, OR2S2, HADHA, SPCS3, IFT57, ADO, AP2A1, STK36, COQ3, PLA2G15, ORAI2, DHX16, PFAS, WDR82, SMG6, MT1E, GABARAP, RAB11FIP3, FAAP24, KCNE3, IL1R1, E2F1, SMS, WASF3, CD7, ELK1, FAHD1, CXCL2, DUT, METTL6, RPS27L, FMO5, ID2, GLI2, SNRPB, PRKD3, CDC16, RPS20, PLXNC1, UCKL1, MTHFD2L, OR2AG2, NCAM1, PIGK, GMPR, ZEB1, ALDOC, TCF3, CYP2U1, UNC13B, PTPRN, NR1H3, PIK3C3, SPIRE2, EMD, SNAP25, RAB9B, NDST1, CAT, DCTN2, HADHB, CCNE2, GRM3, SLC38A5, BUB1B, IPMK, B3GALT6, NFATC2, ATP5MC2, SRM, TUBB3, WNT6, DTX3, FIP1L1, SIRPA, SDSL, EHD2, SSR4, DAB2, ACO1, TBC1D1, ATP6V0E1, PRXL2B, UBR5, ZBTB17, PSMA7, BAAT, HBS1L, ERCC1, HS3ST3B1, PSMB1, AUH, ASAP3, ACTG1, STK11, COMT, TMSB4X, EXOC7, EIF1AX, PRDX1, MRAS, H2AZ2, FTH1, FYN, RANBP1, SCP2, EREG, C1S, B4GALT1, LDB1, ITGA4, SPHK2, SEMA3G, SEC11C, P2RX6, CDKN2C, FMO3, AKT2, SLIT3, SEMA5B, AP2S1, SDC3, FANCA, RAC1, ABCA13, OTUD5, ADSL, RPL5, TWIST1, UBE2C, UGGT1, ACADS, ALG5, CRAT, TGFB2, TCN2, POLR2F, TUBA1C, MRI1, HYI, DOCK1, PON2, EXT1, RDX, SNRPD1, SSTR2, ACAA2, GPAA1, EWSR1, UBE2A, MUTYH, NAPEPLD, NAPA, SNRPB2, TPM4, PIAS2, FTMT, HDAC6, EFNA1, PPP2CA, SGK3, AVPR2, BMPR2, FBL, COXFA4L2, GPAM, AP1S2, ATF2, DGKG, EARS2, TIMP1, CTSA, DIS3L, MGAT4B, ARHGEF7, PEX10, CTSO, PI4KA, TNC, FAU, POLE4, GSTM4, ZBTB16, LAMA2, AKR1C1, HERC4, PLOD2, ABL1, NLGN2, CDC20, SLC8A1, PDHB, MAP3K7, GAS1, KMT5B, CDCA5, HOXD10, EPN1, CKAP4, PRSS3, LAPTM4B, RPS14, ABAT, CNOT8, HKDC1, PFKP, ACACB, PRKAA1, PKIA, ATP5MG, BTG1, SMPD1, PRKCE, SEPTIN6, SERPING1, VIM, RPL36, SH2B1, LTBP1, SCARB2, C3AR1, DKK1, STMN1, DOLK, RASGRP3, EEF2, FGF22, FARSB, FUCA2, TRIP6, LYL1, ITGA5, ARSA, MAPK8IP2, AFP, PIP4K2A, RPP30, TTF1, MAGED1, RAD54L, DDB2, FOXO1, PDIA6, AMY2B, MAML1, ST3GAL1, FPR1, U2AF2, EME1, PRKAB1, SOD2, CBR3, CPOX, CDKN1C, NDUFB11, CD47, UPRT, COL12A1, POLR2E, CTSS, NT5C, BTD, PPIL2, MBTPS1, GXYLT1, GTSE1, FBXO5, BAIAP3, TRAF1, MED4, TBL1XR1, P4HA2, PDE4C, PIP5K1C, PREX1, SLC40A1, AKR1C3, CD44, COL15A1, UTP18, CD33, CCL5, GNG4, C1QBP, FBXO43, SS18, MT1M, LLGL1, PARP3, FBXO4, CREB3L1, RPS9, MED16, RAMP1, EIF3G, HMGN1, CCR10, GJA1, DAGLB, VDAC1, RENBP, DPP4, TRAF5, ADH5, COX5B, PITX2, THRA, AP1M1, BDH2, RAB9A, GRK1, NPY1R, HDAC10, GALK1, TNFRSF1A, BIRC2, PARK7, ABCA5, CRTC1, NDUFB7, FTL, CDK4, HERC2, GSTA4, MOCS1, RPN1, LAMC1, IDH2, TCF7, SNAI1, MRPL32, APOC3, NUP85, CLTA, NUP133, AMDHD1, ATP6V1C1, COL7A1, GNAS, DVL3, RPS5, MYLK3, GABRA2, NFKBIB, CFD, SNRPD3, RPA3, CACNA2D3, POGLUT1, AURKA, SHANK3, MAD2L1, RAB23, KYNU, UGP2, CHST10, PTGFR, UBA52, WNT5B, CA12, ROBO3, COL6A2, UPF3B, TALDO1, CH25H, MBOAT7, APIP, SPCS2, EGLN2, PDE6G, CDKN2D, CAMKK1, PIGS, ASAH2, MAPK8IP3, CCNB3, HDAC1, TRPC1, TUBA1A, PTGES3, RPS16, OGG1, SEC62, VAMP3, VAPA, ATP1B3, PDE7B, EXTL2, CARD9, PAFAH1B1, ABLIM3, IKBKG, NOP56, LAMP2, DARS2, GGH, MGAT1, TUBB2B, MRPL12, CADM3, PDE6A, SRP9, NFYB, PRPF19, ST3GAL2, SUMF1, PGP, ATP6V1E1, RAF1, PFKFB4, ATP5F1A, GCNT1, SNRPF, SCN1A, AGT, CERS5, HSD17B10, IDH3B, TUBB, CSTF2T, CD68, VAC14, JAM2, OS9, ST6GALNAC3, LSM5, ARC, QRSL1, PDCD6IP, KL, LUM, LSM4, LSG1, POP7, TPCN2, ZEB2, ALS2, WNT5A, SLC25A17, KDELR1, CREM, ITGAE, GPX4, NAGK, LY96, ATP5PB, PFN1, PMS2, ARNT, GNAI2, ELF5, PDIA4, UROD, PSMC3, NDUFA6, PSMD4, EXO1, CHPT1, TAF7L, TAOK2, VCAM1, RORA, CPSF4, UBE2L3, ECH1, PPARGC1A, MAPK11, CDC7, NUDT16, COL5A1, UBE2D2, PHPT1, STUB1, MARCKSL1, RPLP2, PARS2, SEMA6C, CHRM4, MACROH2A2, HSP90B1, GALM, SH3GL1, SRGAP2, RALA, PNPLA2, RPL11, MGLL, RHOBTB1, PPM1D, TAF6L, CYP27A1, TPI1, DNAH2, TWIST2, TACR1, C1GALT1, ECHS1, CARS2, TAB1, EYA1, NDUFA13, LAPTM4A, AK5, THOC5, H2BC12, THOP1, GNB3, NKX6-1, ABCB8, PRKCA, SNRPA1, TREX1, RPA1, AGPAT4, CALD1, SKP1, IDH3G, DGAT2, RPS23, UQCR10, STT3B, SQSTM1, CDC45, MRPL3, RET, PPP1R15A, GALE, MRPL28, GSTM2, NODAL, NSD2, CTSL, GNG11, PTDSS2, DDOST, ACAD8, RRAGB, NHEJ1, CDKN1B, NNMT, EIF6, CDKN2B, MVB12B, PDE5A, DPM1, HEXA, GEMIN7, CACNA1E, YWHAQ, GRHPR, TRIM37, LHPP, TRPM2, SNRPC, HEXD, TBKBP1, RAB11B, TENT4A, LMNA, NDUFB10, PSMA5, SMAD4, ATRIP, RPN2, RAB1B, MRPL27, ETNK2, GNS, INPPL1, BRCA2, VPS37C, STIM1, PPIF, ABCC2, ALG9, ULK1, MAN1B1, ACADVL, RUVBL1, PDIA3, PRKACA, TAF6, ENPP2, POLD3, DMGDH, PHKG2, LPIN3, ALK, GRIN2D, SOD1, PPP3CC, ADORA2A, RMI1, MLH1, NGF, CXCL1, SLC25A5, PBX1, TNFSF13B, PSAP, CD59, CANX, SKIC8, FKBP5, NSFL1C, SLC19A3, TK1, SARDH, NDUFS3, EXOSC9, GGT7, UBE2R2, PDE3A, XPO1, PTGES, CD63, NAGPA, B3GNT4, DYNC2H1, GGT1, UBB, EPHA5, ATP2B4, B4GALNT1, FUCA1, PDE8A, CCL28, CNTNAP1, DHFR2, AXIN2, GNA12, COQ2, MGST3, PRKDC, MAN2C1, MCRS1, TG, POLD2, GLB1, UBE2N, CCNA2, DNAH1, CTBP1, FLNC, RAE1, FBP2, HAT1, ARAF, KCNJ1, IL6, ARFGAP1, GADD45B, GPX8, SUCLG2, EIF2AK1, PIM1, MAP3K8, MRPS16, ELANE, FOXO6, H2AZ1, GALNT18, PAX8, ATP5MC3, CCR2, AOC2, UBE2D4, PSMD3, HMOX1, HNRNPA3, PTCH1, HCCS, WNT11, MAPK8, RPL7A, ALG2, PLA2R1, APH1B, CLTCL1, NECTIN3, TFDP2, P4HB, H2AX, DCN, MC1R, TBXAS1, IFNAR2, RABEP1, PRKAR2B, NEIL3, PROS1, CLCF1, PCYOX1, HACD1, SLC9A3, PPP5C, HGS, UBE2Q1, NAGA, AP2M1, ANAPC5, CERK, ABCA1, RBX1, G6PC3, GNA11, HLA-E, TEC, FOLR1, CPE, GDF5, DECR2, PGAM4, RPL10, TOP3A, TBXA2R, MYLK2, IFNGR1, MEF2B, POMT1, SNRNP70, PLA2G4C, THY1, MYL9, NAA38, TNFRSF11B, TUBA1B, VCAN, GUSB, COX6C, TBP, EML4, RUFY1, ITPA, CNTN2, MDH1, SNAP29, DUSP3, BID, UBE2E3, MRPL15, TUBB4B, DNAI1, KLRC2, CPEB1, NMNAT2, EEF1D, RPLP1, BCKDHB, RPS15
Column: 41598_2017_19010_MOESM10_ESM.xlsx-LN2_x_LN3-Unnamed_13
Caption: assigning the molecular or biochemical pathways related to them (Table 1 and Supplementary Table **6**)  Supplementary table 6A

Genes (146): CDH1, EDAR, TGFBR2, SPRY4, BCR, CACNG7, DTX4, LPAR5, CHST11, TGM2, PKP2, LAMA1, PARD6B, P2RY2, EZR, EGFR, MVK, LPIN1, SGPP2, SCNN1A, VDR, OCLN, CEBPA, SRP72, RUNX1, TNFSF9, CLOCK, SIPA1L3, OXTR, CGN, SLC39A4, DNM3, TLR4, PFKFB2, TNFRSF18, RSAD2, SQLE, ANGPTL4, TRPV6, KRT18, DUSP4, SLCO1B3, SDR16C5, SLC9A1, KLF3, GALNT1, GFPT2, ABLIM1, IDI1, WNT9A, EHD4, CLDN1, AP1S3, CACNG4, NR1D1, MAOA, TIMP3, SFRP1, MDM2, CXADR, SLC1A3, SERPINB5, RPA4, IGF2, IL2RG, CDH4, CA13, IL23A, DUOX2, PIK3C2A, EGR3, LAPTM5, SORBS1, PLXNA2, FASN, GSK3B, NCF2, MAOB, DSP, TNFRSF10A, ALCAM, HS3ST1, TAB3, MLKL, PATJ, PDGFA, MAP3K1, DUSP5, FDFT1, DHCR7, PLCG2, PCYT2, HSD17B7, SLC52A3, HMGCS1, DHCR24, ITGB7, ADRA1B, CHST2, NEDD4L, SPRED2, IDH1, UNC5B, LDLR, MYH14, EPN3, NOG, CCND1, HSD11B1, AMOTL1, FZD8, PIK3R3, DSC2, LSS, AQP3, PDGFB, CDS1, HMGCR, RAB11FIP4, CARD11, OLR1, CMPK2, PER2, ARHGDIB, FAAH, TAPBP, MSMO1, ALPG, CAB39L, PTPRR, CYP51A1, PTPRB, DUSP9, ITPR2, EPHA3, FGD3, BHLHE41, CALB1, F5, EPHB2, INPP5D, CYBB, CLDN9, IRF1, HBEGF, CTNND1
Column: 41598_2017_19010_MOESM10_ESM.xlsx-LN2_x_LN3-Unnamed_15
Caption: assigning the molecular or biochemical pathways related to them (Table 1 and Supplementary Table **6**)  Supplementary table 6A

Genes (29): HLA-DMA, NME4, ENPP1, MMP7, SEC31B, HAGHL, CA9, APBB1, IL13RA2, MAGI2, NOS3, C2, ID3, HOMER2, CAMK1, CXCL3, CLK1, PLTP, CTSF, NPAS2, WNT10B, MAP3K12, IGFBP3, TERT, NPR2, RGS2, MME, RAMP2, COL3A1
Column: 41598_2017_19010_MOESM10_ESM.xlsx-LN2_x_LN3-Unnamed_17
Caption: assigning the molecular or biochemical pathways related to them (Table 1 and Supplementary Table **6**)  Supplementary table 6A

Genes (494): MMP16, PLRG1, PKM, MAN1A2, PARP1, SSX1, RCHY1, NSF, S1PR1, AGPS, SAR1A, FEN1, SRSF1, NTF3, FBXL3, ARHGEF12, BACE1, ATP6V1H, HERC3, MCM5, EZH2, PSMD2, ASAP1, CTTN, HNRNPUL1, AKR1B1, MSH2, SETD1B, FANCD2, SIN3A, DNAJC3, PYCR3, APEX2, UBE2O, NNT, ROCK2, STT3A, CDA, PRPF3, SLC9A6, MCM7, PSMC4, SLC16A2, PIP5K1A, SMC1A, GSPT1, PER1, CDC27, TPMT, DKC1, ZFYVE16, SF3B4, NUDT21, BRAP, EFTUD2, GGCX, DYNC1LI1, ANAPC2, INPP5K, IL17RA, PCNA, MET, MED13L, PTDSS1, MITF, PRCC, MSH3, DHX8, CUL2, FLNA, SHMT1, EFNA5, HMGB1, PDK1, NOP56, KITLG, DCTN4, PIGW, TRAF1, PSMD6, ABCC9, GBA1, RRM1, PTEN, NXT2, IFNAR1, ATP6V0A2, CHST3, ALPP, MYH10, PHLPP2, SIRT1, POLA1, PRPF6, CTH, MRPL20, GNL3L, CASC3, HTR7, STX2, ETF1, ALG1, PI4KB, RAN, XYLT1, IL6ST, BDNF, KIF23, BAMBI, EPB41L2, SEPHS2, RHOG, GYS1, COX11, MCM4, LIG1, RPP14, RAPGEF1, SEMA5A, FECH, CHPF2, SOAT1, JAM3, PHLPP1, CADM1, TCF7L2, RB1, SUV39H1, ATIC, CHSY1, RHOBTB2, MAT2A, L1CAM, CACYBP, PI4KA, GTF2I, NOP58, SEC31A, SKIC2, PPP3R1, SEC61A1, TP53BP2, NT5C2, ELAVL1, NBN, RARA, EIF4G1, TNFRSF9, BCL2L11, DPYSL2, TAF2, SEMA3D, CYP1B1, DDX42, HS2ST1, TPM3, TFRC, SMAD7, SRSF3, SEMA3C, KPNB1, CDC5L, EIF3J, CHRNA5, MOCS3, SLC1A1, PTPN11, DNMT1, CUL4B, PNMT, MRPL1, SEPHS1, RAB8A, PTS, MYH15, IDE, INHBB, PTGER4, MYLK, BMF, PIGB, ACTB, MAPK1, GPI, CNOT9, NDC1, PTGER3, IL1R2, NEDD4, KIF5C, USP1, MYH9, SLC19A1, VCP, EIF3F, SRSF6, PPP1CC, PSMD1, POM121, PRDM4, ALDH5A1, BRIP1, PDHX, KSR1, PGM1, SIAH1, TBL1X, PHAX, SEC61G, PSMC5, PABPC4, CS, DHFR, ARRB1, YKT6, ADRA1D, NCOA1, SMAP2, NQO1, RPTOR, CPSF7, NUCLEOLIN, YWHAB, HSPA9, SMPD4, DNAJB12, SELPLG, FZD1, CNTF, ATP2B1, HOXA11, ORC5, MARCKS, SMC3, RPL27A, MAP3K2, HK1, COL1A1, GLYCTK, PPP2R3A, CREBBP, NR3C1, STAG1, EXOC3, IMP3, CSTF1, MCM2, TOMM40, UNG, PRICKLE2, SRSF2, BMAL1, BCAT1, FOSL1, MAPK7, SETD7, PLAAT3, EFNB2, ETS1, UTP4, RBL1, ERBIN, TLN2, TNFRSF19, SMN2, CARD6, XRN2, GSR, GTF2F1, CAMK4, MAVS, LILRB4, WWP2, SLC18A2, EGLN1, SNRNP200, AGAP1, DDX23, HPSE, CPT1A, GPS2, KIDINS220, NAT1, PSMD11, TBC1D4, MSH6, ELAC2, MCM3, WDR33, NCOA4, E2F3, PDGFC, CDH2, EIF2B1, BAG1, TENT4B, PRLR, STIM2, LPIN2, EIF3I, SDC4, HNRNPU, ALYREF, STAM, NRG1, SLC4A2, SIPA1L2, DCLRE1C, ORC1, NPLOC4, KDM6A, UPF3A, EEF1A1, HNRNPM, IL7R, MTR, NCK2, GMPPB, CCNG1, TBK1, DARS1, POLR3H, FGFR1, RARB, RASAL2, ABCC4, TNNC2, VANGL1, CDC6, CUL3, SSR1, CXCL12, EEF1A2, BCL3, PSMB2, WBP11, RFC2, TRRAP, SPTAN1, UAP1L1, CCN2, RBMX, SF3B2, ZMPSTE24, SPHK1, KPNA1, WDR43, PRICKLE1, IDI2, SF3B1, IRAK3, GAPDH, ALDOA, B3GLCT, PINK1, PCBP1, SART1, TAB2, SETD1A, SNAI2, TRA2B, ASPSCR1, ATP1B1, ROBO1, MRPS18C, DDX5, DDX46, SF3B3, SETD2, TP53I3, MUC7, IL17RB, CRY1, DOT1L, ECHDC1, GPX3, AMPH, B3GALNT1, ITGAV, RFC1, RUNX2, PFKFB3, FZD7, TAF9B, POM121C, TRA2A, TIRAP, RGL1, TCERG1, MCOLN1, HNRNPA1L2, HARS1, GBE1, RPL6, DDX20, AP1B1, ARHGAP35, SDC2, GNAO1, HOXA10, ENAH, PRPF31, PDGFRB, ATP6V0D1, NUP50, MYBL2, CPSF6, MCM6, TFPI, POLR3C, MRPS2, IMPA2, MSI2, AZI2, BMP2K, GALNT10, UCHL1, BRCA1, BNIP3, TELO2, PLAA, POLR3B, PABPC4L, PRPF8, SYNJ2, SEH1L, ARHGEF11, TXNRD1, NRP1, MED1, ARHGDIA, BPNT2, RRM2, ACSL1, PARVA, ZYX, UST, EIF3B, CLTC, PGD, UFD1, G6PD, VEGFC, NUP54, POLR1F, TRPA1, SUOX, COL1A2, TRAK2, CD70, PPP1CA, E2F2, ATF1, MEF2C, JAK1, EIF3CL, GGA2, UBE3C, HNRNPK, ESPL1, RPS27A, GLI3, NUP98, LPCAT2, TAF5L, GCLM, NUP153, XRCC5, PPARG, ADI1, NAT10, SUV39H2, TGS1, TRIP12, REV3L, PGK1, UGDH, BMPR1A, RAPGEF2, RELA, KAT2B, POLE, DDX3X, POLE3, PLK4, KPNA2, MAD1L1, NCOR2, KEAP1, PLEKHO2, ABCB10, RFC5, TFAM, MFSD8
Column: 41598_2017_19010_MOESM10_ESM.xlsx-LN2_x_LN3-Unnamed_19
Caption: assigning the molecular or biochemical pathways related to them (Table 1 and Supplementary Table **6**)  Supplementary table 6A

Genes (76): VNN1, ADRB1, CYP2S1, SLC27A5, ISG15, P2RY1, IL1A, FES, DLL1, UBE2L6, PON3, CD40, WNT3A, LDHD, IL24, MNX1, CA3, RILP, CD72, TRPM4, TNFRSF25, TNFRSF6B, CRYL1, RPL39, CACNA1S, PPP2R2C, SEMA4G, NMNAT3, ASGR1, CD74, IL1B, KYAT1, LBP, IL12A, SAT1, DMBT1, CXCL10, IL20, HSPA1L, BBC3, WNT2B, SHANK1, CYP24A1, IL22RA1, HSD17B2, ANK2, ENTPD3, ABCG1, RGS14, ASNS, GABRR2, CSF3, CCL20, PLAU, APOE, FOSB, TPK1, BTG2, ELOVL3, IL12RB2, KCNJ10, LAMP3, TYMP, FRAT2, CR2, RPL3L, VNN2, IFITM1, IL21R, SCD5, ALOX5, RIMS2, HLA-DRA, CXCL11, MGAM, H2BC26
Column: 41598_2017_19010_MOESM10_ESM.xlsx-LN2_x_LN3-Unnamed_21
Caption: assigning the molecular or biochemical pathways related to them (Table 1 and Supplementary Table **6**)  Supplementary table 6A

Genes (18): PDK4, ERVV-2, CLCNKB, CRH, CYTL1, UGT3A2, BEX1, GABRE, PLIN2, ADAM33, SFRP2, NLRP12, EPYC, RGS7, ACSM5, OPN4, FOXL2NB, ZSCAN23
Column: 41598_2017_19010_MOESM7_ESM.xlsx-Coding-Unnamed_2
Caption: for both p-values and q-values into protein coding genes (PCG) (Supplementary Tables 4A and **4B**)  Supplementary table 4B

Paper: PMC5792437 (part 3 of 66)
